Gene lists read by software from the paper's tables and supplementary files (Rummagene). Names were converted to human gene symbols, whatever the organism studied; row order is not kept.

Genes (5): FFAR1 GPER1 GPR22 GPR39 WLS
Column: 41413_2019_Article_59.nxml--GPCR
Caption: cell differentiation. As part of the RANK pathway, the gene positively regulates the NF-κB cascade.34**9**  Bone diseases or dysfunctions caused by other 7TM receptor mutations or deletionsGPR22GPR30GPR39GPR40GPR177

Paper: PMC6804689
